Paper: PMC10338215
Gene lists read by software from the paper's tables and supplementary files (Rummagene). Names were converted to human gene symbols, whatever the organism studied; row order is not kept.

Column: BLOODA_ADV-2022-009249-mmc1.pdf-0-Gene
Caption: Supplemental Figures and Table
Genes (9): CDC6, CDK2, GAPDH, MRPL28, MC5R, CDKN2D, CDK4, TCEAL1, CDK6
